Paper: PMC2587467
Gene lists read by software from the paper's tables and supplementary files (Rummagene). Names were converted to human gene symbols, whatever the organism studied; row order is not kept.

Column: 1471-2091-9-28-S4.xls-GMoldhuman-1_csv-Unnamed_3
Caption: with 3 M NaSCN. Each fraction was concentrated to an equal volume, run on **4**  Additional file 4Supplementary Table 2. Identification of proteins eluted from microcystin-Sepharose using an 'RVRW' peptide (Homo Sapiens). Proteins were run on SDS-PAGE and stained with Collodial blue. Individual bands were excised, digested with trypsin and proteins identified by Mass Spectrometry. These proteins are shown by gel band excised with gene accession numbers, gene name, number of peptide identified by mass spectrometry and whether they were previously identified has a PP1 targeting subunit (Known PP1 TS)  Click here for file
Genes (61): ACTB, ANXA2, CANX, CDCA2, CRKL, DDX17, DDX18, DDX5, FLNA, HDAC1, HDAC6, HNRNPA2B1, HSD17B4, KPNA4, KPNB1, LMTK2, MKI67, NONO, NUP153, NUP50, PDGFA, PDIA6, PPP1CA, PPP1CB, PPP1CC, PPP1R10, PPP1R12A, PPP1R12B, PPP1R12C, PPP1R13B, PPP1R13L, PPP1R18, PPP1R8, PPP1R9A, PPP1R9B, PPP2R1A, PPP2R1B, PPP2R2A, PPP2R2B, PPP2R5E, PPP4R2, PPP4R3A, PPP5C, PRKDC, RASSF8, RAVER1, RIF1, RUVBL1, RUVBL2, SFPQ, TOP2A, TOX3, TOX4, TP53BP2, TPRN, TUBA1B, TUBA8, TUBB, UACA, WDR82, YLPM1
